Source: Rummagene, which extracts columns of genes from supplementary tables. Genes are given as human symbols even where the study used another organism, and not in the table's order.

Genes (33): ARID5B BANK1 BLK BLTP3A CD44 CSK FCGR2A IFIH1 IKZF1 IKZF2 IKZF3 IL10 IL12A IRF5 IRF7 IRF8 ITGAM JAZF1 LYST PLD2 PTPN22 RAD51B SH2B3 SLC15A4 SPRED2 STAT4 TASL TNFAIP3 TNFSF4 TNIP1 TYK2 UBE2L3 WDFY4
Column: NIHMS65418-supplement-1.docx-0-Unnamed_3
Caption: analysis strategy is described in detail in Online Methods, and is shown schematically in **Supplementary Fig. 1**

Genes (25): AHI1 ARID5B ATXN1 BLTP3A DDO GATA3 GRB2 HAO1 IFIH1 IKZF1 IKZF3 IL10 IL12A IL12B IL12RB2 JAZF1 LYN LYST OVOL1 PLD2 PRSS54 RAD51B SH2B3 SLC15A4 TASL
Column: NIHMS65418-supplement-1.docx-1-Unnamed_3
Caption: analysis strategy is described in detail in Online Methods, and is shown schematically in **Supplementary Fig. 1**

Genes (34): ARID5B BANK1 BLK BLTP3A CD44 CSK FCGR2A IFIH1 IKZF1 IKZF2 IKZF3 IL10 IL12A IRF5 IRF7 IRF8 ITGAM JAZF1 LYST PLD2 PTPN22 RAD51B SH2B3 SLC15A4 SPRED2 STAT4 TASL TNFAIP3 TNFSF4 TNIP1 TNXB TYK2 UBE2L3 WDFY4
Column: NIHMS65418-supplement-1.docx-2-Unnamed_3
Caption: analysis strategy is described in detail in Online Methods, and is shown schematically in **Supplementary Fig. 1**

Genes (12): BANK1 FCGR2A IKZF2 IRF5 IRF7 ITGAM NCF2 PTPN22 TNFAIP3 TYK2 UBE2L3 WDFY4
Column: NIHMS65418-supplement-1.docx-4-Unnamed_3
Caption: analysis strategy is described in detail in Online Methods, and is shown schematically in **Supplementary Fig. 1**

Genes (8): FCGR2A IRF7 ITGAM NCF2 PTPN22 TNFAIP3 TYK2 WDFY4
Column: NIHMS65418-supplement-1.docx-5-Gene
Caption: analysis strategy is described in detail in Online Methods, and is shown schematically in **Supplementary Fig. 1**

Genes (8): IKZF2 IL12A MGAT5 PLD2 RAD51B SH2B3 SPRED2 TASL
Column: NIHMS65418-supplement-1.docx-14-Unnamed_3
Caption: analysis strategy is described in detail in Online Methods, and is shown schematically in **Supplementary Fig. 1**

Paper: PMC4668589
